Paper: PMC11303802
Gene lists read by software from the paper's tables and supplementary files (Rummagene). Names were converted to human gene symbols, whatever the organism studied; row order is not kept.

Column: 41598_2024_Article_68256.nxml-Table_1-Gene_Symbol; 41598_2024_Article_68256.nxml-Table_2-Characteristics
Genes (8): ADRB1, BMAL2, LGR4, NPAS2, PTGDS, RORA, SFTPC, TYMS

Column: 41598_2024_68256_MOESM3_ESM.docx-0-AANAT
Genes (57): ADORA2A, ARNT, ATF4, AVP, BTG1, CBX3, CHD9, CIPC, CREB1, CRTC2, CSF2, DAZAP2, DRD3, EIF4G2, EZH2, FBXW11, GHRH, GSK3B, HCRTR2, HELZ2, HNF4A, HSPA8, IDI1, KCNA2, KDM5A, LEP, MAPK8, MEF2D, MTOR, NAMPT, NCOA6, NLGN1, NPAS2, NR1H3, NTRK3, OPRL1, PER1, PIWIL2, PPP1CA, PRF1, PRKG2, PROKR2, PTGDS, RBM4B, RORB, SETX, SIK1, SKP1, SPSB4, SUMO1, TARDBP, THRAP3, TOP2A, TYMS, UCP3, USP9X, ZFHX3

Column: 41598_2024_68256_MOESM3_ESM.docx-0-ADA
Genes (59): ADRB1, ARNT2, ATF5, AZIN1, BTRC, CCAR2, CHEK1, CLDN4, CREBBP, CRTC3, CSNK1D, DBP, DHX9, DRD4, ELOVL3, F7, FBXL22, FBXW7, GHRHR, GSTM3, HDAC1, HERPUD1, HNRNPD, HTR7, IL6, KCND2, KLF10, LGR4, MAPK9, METTL3, MTTP, NCKAP1, NCOR1, NMS, NPS, NR2F6, OGT, PARP1, PER2, PML, PPP1CB, PRKAA1, PRMT5, PROX1, PURA, RBPMS, RORC, SF3A3, SIN3A, SLC6A4, SREBF1, SUMO3, TBL1X, TIMELESS, TP53, UBA52, UGP2, UTS2, ZFR

Column: 41598_2024_68256_MOESM3_ESM.docx-0-ADCY1
Genes (58): AGRP, ATG7, BHLHE40, BMAL1, CARM1, CDK1, CHRM1, CLDN5, CREM, CRX, CSNK1E, DDB1, DNAJA1, DYRK1A, EP300, FAS, FBXL3, G0S2, GHRL, GSTP1, HDAC2, HIF1A, HNRNPU, ID2, JUN, KCNH7, KLF15, MAGED1, MC3R, MTA1, MYBBP1A, NCOA1, NFIL3, NOCT, NPY2R, NR3C1, OPN3, PASD1, PER3, PPARA, PPP1CC, PRKAA2, PROK1, PSMA4, QKI, RELB, RPS27A, SFPQ, SIRT1, SLC9A3, SRRD, SUV39H1, TBL1XR1, TNFRSF11A, TPH1, UBB, USP2, UTS2R

Column: 41598_2024_68256_MOESM3_ESM.docx-0-ADIPOQ
Genes (58): AHCY, ATOH7, BHLHE41, BMAL2, CARTPT, CDK4, CHRNB2, CLOCK, CRH, CRY1, CST3, DDC, DRD1, EGR1, ERC2, FBXL12, FBXL6, GFPT1, GNA11, H2BC15, HDAC3, HLA-DMA, HOMER1, ID3, JUND, KCNMA1, KLF9, MAGEL2, MED1, MTNR1A, MYF6, NCOA2, NGFR, NONO, NR1D1, NRIP1, OPN4, PAX4, PHLPP1, PPARG, PPP1R3C, PRKCG, PROK2, PSPC1, RAI1, ROCK2, RXRA, SFTPC, SIRT6, SMARCD3, STAR, SUV39H2, TGS1, TOB1, TPH2, UBC, USP46, VAPA

Column: 41598_2024_68256_MOESM3_ESM.docx-0-ADORA1
Genes (58): AHR, ATF2, ATR, BTBD9, CAVIN3, CEBPB, CIART, CPT1A, CRTC1, CRY2, CUL1, DDX5, DRD2, EGR3, ETV6, FBXL17, FBXL8, GFRA1, GNAQ, HCRTR1, HEBP1, HNF1B, HS3ST2, ID4, KAT5, KDM2A, KMT2A, MAPK10, MEF2C, MTNR1B, NAGLU, NCOA4, NKX2-1, NOS2, NR1D2, NTRK1, OPN5, PDE6B, PIGF, PPARGC1A, PPP2CB, PRKDC, PROKR1, PTEN, RBM4, RORA, SERPINE1, SIAH2, SIX3, SOX14, STBD1, TAB2, TH, TOP1, TUBB3, UBE3A, USP7, WDR5

Column: 41598_2024_68256_MOESM5_ESM.docx-0-Gene_name
Genes (16): ADRB1, BMAL2, CDK1, CHEK1, CRY2, KLF15, LGR4, NPAS2, PRKAA2, PTGDS, RORA, SFTPC, SLC6A4, TIMELESS, TOP2A, TYMS
